Paper: PMC6679955
Gene lists read by software from the paper's tables and supplementary files (Rummagene). Names were converted to human gene symbols, whatever the organism studied; row order is not kept.

Column: v1.xml-Table_1-Gene
Genes (19): ADARB2, ADGRD1, COL21A1, DDX60, GSTM1, HLA-DRB1, HLA-DRB5, LCE3B, LCE3C, LMTK2, LTF, LY6E, MRI1, MX1, NXN, OR51A4, RIIAD1, RNF144B, YBEY
